Source: Rummagene, which extracts columns of genes from supplementary tables. Genes are given as human symbols even where the study used another organism, and not in the table's order.

Genes (6): CD48 CIAO1 ISM1 ISM2 KCNJ4 PCYT1A
Column: JCCM-29-439.nxml--Unnamed_2

Paper: PMC8209891
